Paper: PMC9869179 (part 3 of 7)
Gene lists read by software from the paper's tables and supplementary files (Rummagene). Names were converted to human gene symbols, whatever the organism studied; row order is not kept.

Column: mmc2.xlsx-TCGA-KIRP-Unnamed_1
Genes (783): P4HA1, INHA, ABL2, KCNK3, SLC35E1, EPOP, TPBG, DOCK6, DPYSL3, ZNF655, SERPINE1, SLC29A4, PHEX, IER5, STT3A, ABCG5, PRELID2, SLC6A3, TMOD1, NTPCR, PKM, MYOF, HOXC4, FAM163A, KLHL41, KDM4B, STK39, ALDOA, LXN, TFCP2, CD300A, MYDGF, ZNF711, MAP3K14, DDIT4, TNFAIP3, PLOD2, MAPK3, NAPEPLD, DDOST, CYP2J2, CCND1, SYDE1, KIF4B, SLC15A4, TMEM255B, CARF, EDNRA, HTR1F, C3, MYEOV, HPCAL1, RUNX1, SLCO1C1, NXPH4, EMC1, MTHFD1L, ADPRS, MBOAT7, CYP20A1, ZP1, FOXC2, TMX1, DENND5A, BARX2, HYKK, PLPPR4, PFKP, PPP1R13B, ZFR2, ATL3, GJC1, ITGA3, COXFA4L2, SSRP1, SLC2A1, LRRC4C, TGM7, HRH2, PGM2L1, NKX3-2, SLC16A3, PLOD1, HEYL, IFNAR2, CAP1, IQCE, SHMT2, ECE1, OAZ2, ADGRA2, NEURL4, TSPAN14, TPI1, TGFBR1, POFUT4, CHMP7, PPP1R3B, ARHGAP24, RRAGA, TP53I11, FUNDC2, LDAH, CD248, EPO, TFE3, ADORA2B, SCHIP1, TMEM91, LARGE2, SLC2A3, ACTN1, PRPF40B, C2CD5, SNAI1, ZNF442, PHF13, MLLT11, NFIL3, ZEB1, PEX1, GAS2L3, STK33, TAF12, NDOR1, TGM1, ZNF493, POSTN, SLC2A5, CTHRC1, PLIN2, ETFBKMT, ADAM18, GTF2E2, GABRE, PHLDA1, GEM, MNMIP1, VASP, PNRC1, DDX5, JOSD1, IFITM3, CNOT12, DLX5, CALCRL, SKIDA1, CERCAM, SPINT1, ZNF425, GORASP2, SEC61A1, DIPK2A, RFLNB, PCDH17, BCL6B, TGFBI, HK2, ETHE1, TBL1XR1, LDHA, COBL, LHFPL6, ERRFI1, PPM1H, ERI1, QPCTL, RELT, FABP7, ITPR3, RAB27A, ABCC3, MAP2K1, RNF128, SLCO4A1, MMD, POU2F3, MGP, OR10Q1, BTG1, TGM2, P4HA2, PRR16, C8orf58, APOLD1, GALNT2, NETO2, CCDC181, FTH1, FRZB, SRP72, CENPV, ADGRG2, AMPD2, HNRNPC, DEPP1, PVR, P3H3, HIVEP3, CCN5, GNB1, MXI1, NUP42, LYN, LGI4, LGALS1, ADAM15, PLAC8, EIF4EBP1, NECAP2, IGFBP3, MYL4, TCAF2, OSTC, OLFML2A, FGFRL1, ESM1, SDF4, AP3S1, PGM1, FAM219A, UBAP1, GLP2R, PLIN3, AGRN, CHST11, IFI16, ELF4, AKIP1, NRP2, MBOAT4, GPR87, OLFM4, CLIC1, UNC5B, FAM114A1, EFNA1, QSOX1, PXMP4, CDH13, CREB3, ELK3, IER3, TBC1D2, TRIB3, KDM4C, TANC2, LINGO1, MESD, HECW2, CAPRIN2, MCUR1, ZNF502, WDR17, LOXL2, UBE2L6, PPP1R3C, JHY, MROH8, TNFRSF4, EHD2, PLVAP, MAP7D2, MTERF2, ADAM9, DUSP15, OSMR, HSPA5, B4GALNT1, STMN2, PGK1, COLGALT1, RBM28, PPP2R2A, RALGPS1, IL6, ERO1A, ADGRE2, ADSS1, KSR1, GPR4, GET4, LEPROTL1, SMOX, ITGA5, ANXA5, ANKRD34A, PRDX4, CDYL2, P4HB, CLEC2B, APLN, DDX17, RHOJ, TLR3, DUSP5, TSPAN15, NCBP3, MSANTD3, ACLY, GBA2, PLEKHA7, SEMA4F, EXOC3L1, SEMA4B, HIGD1B, RAB9A, VNN2, TTC9C, MPZL2, KIF2A, LY6E, VEGFA, CPEB2, ACTR3, LIF, SERPINB8, PDK1, ZNF396, PLP2, TLCD3A, SH3BP2, TMBIM1, RIPK2, ANO1, B3GNT4, ZBTB38, TMEM92, FRRS1, AMT, HMGA1, ACACB, MTFP1, NNMT, PCDH12, ZFP3, CSPG5, LNPK, ANO6, TRAM1, RAB3D, CD1A, DMP1, FHOD1, SSC5D, STAC2, SERTAD2, FREM2, HK1, DLX1, FHL2, ALDH18A1, AP5M1, TAGLN2, SATB2, PDIA5, FGF11, CDKN2B, BTBD10, RELA, LIX1L, SLC39A14, TGM5, SZRD1, TAF6L, PTP4A2, EPB41, ADAMTS16, ZDHHC5, IFITM1, BAAT, ELK1, KDELR1, VKORC1, ITGB1, CD276, STC2, INHBB, CCDC127, CEMIP2, IL15RA, MAN1B1, PRR5L, AMZ1, SERPINA1, NDRG1, CA9, SEC24D, NDRG2, NAMPT, PHC2, BCKDK, PLXND1, CAPZA1, TMED9, SYT8, PDGFRB, NUSAP1, CPD, ERLIN1, ODAPH, CAMK2N2, MAP4K4, MEF2D, NRP1, ASAP1, FLNA, LZTS3, YPEL4, CASP4, ANO7, ASCC1, TAP1, DHX35, CLIC2, LAMB3, NR5A2, SUOX, INSIG2, GRP, UGT1A3, NIBAN2, SHC1, BNIP3L, LOX, AFAP1, PIGA, GPI, CNOT8, LAMA4, BCL10, GK5, GSG1L2, MASP2, RAP2B, MCHR1, CD99, LAGE3, DYNAP, KRT32, CCDC66, CREG2, PSMB2, UBC, SYNJ2BP, ZNF891, PKHD1, BCL6, APLP1, PGAM1, TMEM45A, PAN2, NEURL1B, SHISA5, CNOT11, EPHB2, CDH5, TMEM132A, SPAG4, ZNF780B, CACNA1C, NPTXR, STS, RNASE1, C1R, ADM, DNAH11, NID1, TTYH3, SERPINA3, TSC22D1, SPMIP4, H2AZ2, RGCC, PEA15, COL5A2, GRK5, PAM, SLCO3A1, SOCS3, BIRC3, FLT1, PLAUR, IL4R, PHKA2, MPI, MAN2C1, ARID3C, H6PD, PADI1, ACAN, ETS1, UBE2D2, ATP6V0A2, NPTX2, PARD3B, SPINT2, PANX1, BICD1, VWA1, ZDHHC18, NGF, CCL20, RPL10A, F2RL3, RNF122, FOXJ3, ASXL3, TNIP1, GJA4, KDM3A, YEATS2, SPRY1, NCOA5, C1S, DUSP1, SOD2, ZNF395, CCNY, HMCN1, DARS1, NUDT6, PREX2, ITPRIP, CLEC14A, KCTD9, EPB41L5, CD44, GXYLT2, ADAM12, FNDC3B, PAICS, TEX2, EXT2, NEK6, ANGPT2, ZNF594, TKT, TUBA4A, IL1R2, ADGRL4, EIF4A3, TRPC4, PTPN21, WTAP, RGS5, LAMC1, BNIP3, SEMA5B, MTHFD2, MEF2C, PPP1R9A, NCK1, CLMB, SLC43A3, STING1, LPCAT1, HDAC3, CHSY3, MOB3A, FBXO17, DCUN1D3, ENO2, VWF, COL4A1, PLXDC1, ABCC1, ANXA2, SBNO2, RPS6KA6, FATE1, TRAF3IP2, GYS1, MAP3K20, SMIM3, GAPDH, TUB, CSRP2, ABCB6, BHLHE40, SH3GL1, HAPLN3, DEGS1, CD70, PML, PECAM1, IFITM2, BRME1, ATP13A3, RNF149, TXNDC12, UBE2Z, CARHSP1, TMEM87B, TCHP, C3orf70, JPT2, COL1A1, NCSTN, FAM171A1, GABRD, SEMA4C, CORO2A, CLU, ZNF684, SPSB1, MGLL, SLC7A1, LRP1, SETDB2, CHST1, CCR10, ADCY3, CASP14, PRIMA1, PPME1, TNFRSF10B, TMEM165, ITGAV, ERGIC1, HAPLN1, CSPG4, BET1L, SLC10A3, ANKRD37, COL5A1, TSEN34, SRSF6, SNX15, BDKRB2, LZTS1, ZNF641, IQUB, EMX1, RIMKLA, ACKR3, SEPTIN9, ARPC2, SAP30, TMEM168, TBC1D4, VIM, NRBF2, CXCL8, ZFP36L1, COX4I2, CTC1, EFEMP1, HLX, PPFIA4, RNF145, TIMP1, ARF4, CDK18, CPOX, SORCS3, EDN1, CKLF, ILRUN, TCF4, COL21A1, HLA-E, C19orf38, CP, GPR176, VPS50, ARRDC3, SLC2A11, FBXO39, IDO1, GNAI2, ELL2, CARS1, EFNA5, PPIL2, PGF, ICAM1, PTAFR, PTTG1IP, IL10RB, HILPDA, TGFA, ENO1, PLEC, MAD2L2, YARS1, PFKFB4, GAL3ST1, STC1, PSTPIP2, OR2A4, C5orf46, NAV1, KCND3, HLA-G, EFNA3, TMCC1, PCSK6, DIPK2B, NT5DC3, SERPINH1, SMPDL3A, IRS2, IPMK, KISS1R, MAPK10, COL4A2, PPP1R18, NCKIPSD, TNFRSF10D, HSPG2, CAPS2, CPNE2, CEBPB, EDEM1, PCLO, PLEKHA2, YWHAG, SLC10A6, ARLN, COL6A3, PTPA, SIPA1L2, BST2, RASD2, H2AZ1, CD93, KCNE4, IFNGR2, UBASH3B, GBP2, PRSS23, EGLN3, SEMA6B, ADAMTS4, MAP7D1, RNF183, P2RY1, ANXA4, ECSCR, COQ10A, CDCA2, PDIA3, ZGPAT, SARAF, ST8SIA4, DHRS13, INSR, MAP3K7CL, IL1RAP, TENT5A, HIP1R, SNX33, IL3RA, CXCL2, MATCAP2, PMEPA1, GP9, ALDOC, NMB, PRDM11, POLR3D, EGLN1, ANGPTL4, GPRC5A, LRCH4, FAP, IL20RB, CHST15, TPM4, ATXN2, OLFML2B, SERINC3, NINL, SLPI, CDCP1, C17orf75, TGFB1, PPP3R1, DLL4, CLCN5, AASS, COL3A1

Column: mmc2.xlsx-TCGA-LIHC-Unnamed_1
Genes (766): GRSF1, SMIM12, ARHGAP22, NECAP2, LDHA, MAP3K13, ATG101, TMEM45A, NCDN, FFAR3, SMC6, PPDPFL, PTPA, SLC2A1, PKIB, FBXO42, REEP3, KLF13, ZNF512B, PELI2, TMEM39B, GAREM1, TPBG, CMTM8, CAPNS1, TNFAIP8, TMEM144, MVP, HCAR2, CD44, SLC38A1, TBXAS1, RAMAC, ST6GALNAC4, MKNK2, ZFYVE21, RAB11FIP4, CEBPA, SSBP2, HSBP1, DYNC1H1, OBP2A, SRGN, PAM, PCDHA10, PDK1, MAP1LC3B2, SLC38A9, EFNA3, HTR5A, LSM11, HK2, COX4I1, LTBP1, DCTN6, ZBTB39, CCL26, TEAD4, STAB1, GABRA3, SRM, RABAC1, TMC5, DNAJB13, VLDLR, AMPD3, FCGR3A, RHOC, CIMAP3, GPR85, SLC25A24, SCN1B, PPP2R1A, UBALD2, TFF3, PGAM1, HILPDA, RAP1GAP, RRAGC, BDKRB1, SERPINE1, DPP7, FCGBP, PARVA, CD300A, SLC22A9, MICOS10, GNB2, GJE1, TBX18, AP2M1, PCMTD2, ADGRE2, IGF2, PLIN3, LHFPL2, GAPDH, HIF1A, ROM1, EXOSC6, GPR157, MAST3, C12orf75, JPT1, PLAAT3, NME1-NME2, YBX1, IER5L, ATP8B3, ITGA3, SMS, DAZAP2, CHPF2, PTPRN, NTAN1, AMD1, PPP2R5B, TBC1D24, MAP7D1, PDK3, SLC6A8, FMN1, CD300C, TTC13, FOSL2, VPS18, SLC46A1, RAB8B, ZNF518A, EPHA1, CAPZB, CCDC88B, DGKB, UTP11, SLC6A1, TMEM158, KRT34, PPP6R2, NTMT1, CD68, HCAR3, LINGO2, TCHP, SEMA4G, FAM135A, VEGFA, ZCCHC9, S100A11, HACD3, CCDC183, ACTG1, XG, SOHLH2, GALNT14, YBX3, PSG2, CLK2, PRKG2, WDR54, NDRG1, ZNF782, MBOAT4, CARD19, POLE4, MBOAT7, RAB20, SHOC1, SMOX, SLC30A10, STX11, STK40, CD34, SEMA4B, MSR1, MPC2, PSG6, PPP1R15A, GNA15, RRAS, DNAL1, BNC2, ANXA5, SH3GLB1, TRIM26, CHMP4B, CSTPP1, FGFR1, RRAGD, CBFB, ATP2B2, EPO, ADAM9, IMPDH1, S100A6, TFF1, PLOD1, INSYN2B, FHDC1, CAP1, C5AR1, TAF4, ARLN, HACD2, SLC7A8, TPM2, ATAD3A, IQGAP1, BNC1, CLMB, RALA, TMTC4, CAPZA2, SAP30L, LSM10, DIDO1, FUNDC2, PHC2, BNIP3L, TRPM2, FLOT2, OR5W2, GTPBP8, SLC16A7, CRYZL2P-SEC16B, HMGCLL1, PRPH, C4orf36, VMAC, B9D2, ZXDC, LPCAT4, ENO2, NBPF19, TSC22D4, SNAPC1, BCL3, ALDOA, DUSP6, TWSG1, HECTD3, RALGPS2, SIGLEC16, RAB32, UQCRH, GPC3, NOMO1, TNFRSF12A, WFDC10B, MTG1, VENTX, JMJD6, BUD31, CERCAM, STX12, IL11RA, SLC38A3, MYOD1, RBPJ, SHMT2, IAPP, IL13RA2, RIN1, INKA2, NTNG2, ENO1, KCTD3, IDS, TMC6, RAB3IL1, SPATA12, GPC4, CLIC1, RC3H1, DDIT4, NKX3-1, ZNF552, VAMP3, SLC9A1, INAFM2, RPRD2, ACTB, ATP1B3, TIRAP, CEP85L, G6PD, CEACAM3, RGL3, SERTAD1, HGF, H2AC4, CALB2, GOLGA8B, TEX15, GON4L, SMIM3, LARP6, TMEM11, ABCB10, IQSEC1, RAB11FIP5, FAM76B, LAPTM5, PPT1, C1QC, RIT1, ICMT, ARMC9, NBL1, GBE1, NBPF10, CREB3L1, BABAM2, RNF145, RGS17, HK3, ARL15, MANBA, GPR84, PRR13, SOWAHA, CHST11, KDM3A, MAP4, RHBDD2, SMO, MLLT3, NDUFS5, RIMS1, ARPC1B, MAN1B1, ZNF181, SPAG4, DLGAP3, MMP14, SIGLEC9, BBLN, STAT3, SLC3A2, TACR3, BMP2K, PUSL1, EXTL1, OSR2, KRT3, TMPRSS6, SMIM10, LAT2, PTGER4, GNAT1, MTCP1, SAP30, LONP1, PLEKHB2, MSANTD3, ENKD1, FIBCD1, GABRA5, ICAM1, UBP1, NSUN4, HHIPL1, MYLIP, ATG9B, NEIL1, BRD3OS, LDLRAD4, PPP2R5E, TMEM141, PSAP, ALOXE3, HEXA, RHOG, CCR1, TSPO, IL4I1, TTC31, PABPC1L, NINL, MAP3K6, IFITM2, EIF5A, YARS1, BSG, CD81, GJA5, BTF3L4, PRNP, FCGR2A, GNS, KIAA2013, WLS, TYROBP, CFAP36, ERICH5, PLOD2, CA9, BCAR1, NPC2, WNK3, XPNPEP1, ARL6IP5, HOXD11, BATF3, ITGA5, B3GNT9, ADPRS, PGK1, PPP1R14B, ATAD3B, ELMOD3, FAAP20, PFKP, RASGRP4, VASP, PRKAB2, MTFP1, RELT, CALU, LIF, RGL1, CCNYL1, KRT31, NUTF2, GMDS, TM4SF19, DSG2, TMEM86A, PLIN2, OSMR, FCAR, PLB1, COXFA4L2, ARHGAP1, RAC1, GOLM1, HCFC1R1, RHOQ, SLC16A3, SIGLEC5, PIP4P2, UBE2J2, CFD, PTP4A2, MNMIP1, SCN8A, IGFBP3, GLIS1, MRGPRE, ELAPOR2, GULP1, PTGS1, CDAN1, CXCL5, LGALS1, IFI27L2, KLHL4, EFNA5, FCGR1A, SOX13, SPI1, PBDC1, ITPR3, ELOVL2, SLC18A3, ZNF555, DAB2, ZBTB37, CNTNAP1, COP1, SMIM30, AKIRIN1, ING2, RTL8B, CORO1C, MIER1, CATSPER1, TXNDC12, FAM177B, ZNF385A, SZRD1, P3H3, FMNL2, PLA2G4D, F11R, CERS6, MAP7D3, FAM149B1, PTTG1IP, CSF1R, GABARAP, VSIG4, SPOCD1, CD70, NOL3, FPR2, ADSS1, CHRM5, FHIP1A, KY, AGTRAP, C3orf52, FAM13A, OAZ1, TES, BCL10, MAP1LC3B, PTGER3, FLOT1, TREM1, KCND2, ADAP2, UAP1L1, PAG1, TANGO2, MDM4, NIBAN2, KLHL18, PLEKHM2, OSM, OSTM1, SLC27A3, CLEC5A, ACOT9, GNB1, LIMCH1, SPRED1, SAMTOR, EHD2, AK1, MYOF, PIAS2, C3orf22, ATOSB, ATP6V1B2, CHODL, L3MBTL1, ZMYND8, PGD, PLCD3, NR0B1, NT5C, TNFRSF10C, GYS1, PFKFB3, TPD52L1, ETV5, ALPL, CARD6, KLB, MSC, TNFRSF11A, TMEM51, PLEKHA2, KRT33B, PLAC1, PLAUR, ZNF563, CD63, FLII, GORAB, POU2F2, GPI, NBPF12, ORAI2, CCDC142, RTL8A, CTSC, MOB3A, UBE2E2, DNM1, TRPV1, SLC9A8, CLMP, CROT, NIM1K, ADM, SLC2A3, DPCD, ABCC1, MUC1, NCR3LG1, HOMER3, C1QA, UPP1, HOXB8, ZKSCAN3, ERO1A, CFAP96, PTGFRN, SGPP1, CDC42, CHI3L2, POFUT1, SEPTIN6, SERINC5, CSF1, TARBP1, RNF19B, PHLDA2, KLHL23, CENPS-CORT, RNF183, NRDE2, WDR72, TUBB6, BACE2, RNF24, CDK15, LRRC25, KDSR, GPR137B, CTDNEP1, GATA3, CTSB, EZR, BCL7B, PRAF2, FOSL1, SOCS3, FUT8, UTP4, PLTP, BHLHE40, SYNPO2L, UROD, KCNQ3, POGZ, RGS6, PTX3, PFKFB4, GAS2L2, TSPAN4, MIMS1, TTC6, ZDHHC7, TPI1, IL33, ADGRE5, IGSF22, ANGEL1, SERINC2, G6PC3, SLC52A2, EIF4EBP1, CLIP2, NOG, CEND1, EMP3, SH3BGRL3, CIB1, PPP3CA, DRC11L, BNIP3, ARHGAP10, ATRN, TUBA1C, ZNF302, UBE2S, SNX25, RNH1, PRELID2, STK39, TLCD3A, GTF3C1, MAP2K3, NOAZFP, ANGEL2, TFF2, TUSC3, PPFIA4, AHNAK2, GPR37L1, EGLN3, CFL1, OGFRL1, MACIR, TMEM165, ZNF491, TNNT1, TMCC1, GNPDA1, TMSB4X, SCYL3, ZFP14, NKAIN1, PRMT2, ATP6V1F, SGPP2, HOXB9, TWIST1, ZAN, ZNF442, PALMD, POFUT4, ADAM18, TXNDC16, SH2D5, ANKRD30BL, MRGPRX3, VGLL3, PKM, OPRM1, GDF6, DENND4B, TLR2, LOX, PPP1R18, EFCAB3, NRIP2, VSIG8, DIRAS2, TADA1, ZNF395, SERPINB6, MBTD1, ITIH2, KCNE4, SLAIN1, NBPF11, NDST1, GPR26, IL2RA, BCAT1, NXPH4, JMJD7-PLA2G4B, NRP2, RGS2, SLC17A4, CASP5, COLGALT1, FPR1, ARSJ, CMTM2, SLC6A15, ADAMTS9, VPS4A, NOC2L, SPACA6, EPHA6, RTL8C, CREG2, ZNF583, TAF13, PLA2G15, ELFN2, CITED2, TVP23C, MTLN, CDC42EP2, CAPN11, ANKRD49, APBB3, ASAH1, SS18, ZNF441, EPDR1, PPP2R5A, C1QTNF1, TTC39A, RAB31, ZP1, CDK3, NEK6, LPCAT1, GPR3, ACTN1

Column: mmc2.xlsx-TCGA-LUAD-Unnamed_1
Genes (2340): AP2A1, ARHGEF1, SIDT2, ADA2, MLPH, TTC21A, EFCAB12, XRCC4, SEPTIN4, KDM3A, POFUT4, FKBP4, LZTS3, DAPK1, CDCA2, YEATS2, NIPAL3, DAD1, TUBB6, WSB2, ARF4, EIF5A, CWC27, B3GNT5, CARD8, S100A11, TIGAR, CHKA, SOX13, PLGRKT, UBL4A, PRICKLE4, TNNT1, FADD, C1orf198, ASAP1, NCAPD2, SNAPC1, FAM111B, RASGRP2, NXF1, TMLHE, ARHGAP8, AGAP5, AHNAK2, POLR1G, LONP1, LAMC2, RFC4, KAT14, TIMM9, EFCC1, BUB3, CCT5, MESD, UBE2I, RCOR3, MAD2L1, RHOD, TMEM158, RAN, CIT, ADA, ESYT1, MYEOV, SERPINB1, MACO1, DNAH1, IL11, PRMT1, RFC5, SNRPD1, INKA2, MRPS35, MARCHF3, C1QTNF6, SLC22A3, COL4A4, DNAJC27, TIMM23, KIF20A, SATB1, PDZK1IP1, COL6A1, SPP1, ATOSB, DHFR, SETDB2, CHAF1A, MMP14, DDX39B, PRCD, ANO6, RBM6, ANGPT1, FBL, ITGA9, RIC3, PSMD14, OSR1, ITGA8, CATSPER1, MT1F, SH3RF2, RAD18, ENTREP1, XCR1, CACNA1D, SLIRP, PFN1, FRMD6, RABL2B, EXOSC2, CGAS, PORCN, DDAH1, SPAG8, IL15RA, SYNE2, ZDHHC1, NUTM2D, BBS7, CHST12, PIP4P2, ERICH6B, SMTNL2, XPC, PSMB5, PTH1R, E2F8, DRAM1, ARPC3, KIF4B, ANXA5, INCENP, CDHR3, FTSJ1, ZNF345, TMA16, SULT1A2, PTCH2, FCGRT, CCDC157, CENPK, CHRNA10, TGFA, RERE, NABP2, SPOCK1, METTL16, BUD31, MARVELD1, CLEC9A, PGR, CELF2, ABCC1, SULT1A1, SNX29, ZNF608, USP54, PPP2CA, IL1RN, SPTLC1, CERS4, CDC14A, MCHR1, ATP5MC3, SLC35F2, HILPDA, TNFRSF10A, ACP7, NRBP1, HNRNPC, ERMP1, NAA35, UBE3C, CTC1, ZNF76, MCM4, TMED9, NOCT, FAM117B, ESPL1, FAM114A1, ZNF512, UNC45B, ABI3BP, STOX2, JMJD7-PLA2G4B, TSC1, TBC1D17, RHNO1, NDUFC1, PRTFDC1, BLOC1S4, PDK3, PBXIP1, TNXB, PIK3IP1, OAS3, AURKB, CKAP2, ARID4A, COQ2, SFN, TUB, MCM2, PSMB7, LRRC36, WNT2B, CMSS1, ERGIC2, SHROOM4, TIPARP, ACKR3, UTP4, GINS2, NPHP1, EFCAB10, ZKSCAN3, TPM3, RELB, RRP9, FCHSD2, MYOZ3, TECTA, GPR84, GGTLC1, MILR1, PRDM11, PSMD8, HPRT1, ARHGAP44, WFDC10B, YWHAG, CCM2, ANGPTL2, SMYD4, KRT18, CKAP4, MXD1, ANKDD1B, LIPK, DLEC1, RSL1D1, RAB44, TUBB, NHP2, ABTB1, EMC4, ZNF69, AATF, PPP2R2A, ACACB, SYNE1, DAPK3, CRYBG2, SLC25A16, C7, INTS13, RUMY1, UBE2F, PJA1, DNTTIP2, UBE2Z, DLC1, PLOD2, TMEM163, CD302, HGS, ARPC1A, MAPK10, KLRG1, CFL1, DCUN1D5, KDM6A, PAOX, POLR2J, GNB1, ARPC2, GPI, C2CD2L, MIX23, CCNA2, SORBS1, ZWINT, FANCI, DARS1, DERL1, CCDC90B, DERA, AQP7, MRPL11, TTC16, OCIAD1, C19orf33, EIF6, UBE2C, BOD1, GAPT, AMN1, NOB1, NUP205, COQ8A, COPG1, CHST11, DLX3, WWP2, THOP1, TRIM59, HSPA4, ATP2A2, ITGA2, ERO1A, RTL8C, BRCC3, NMD3, LEFTY2, SH3BGRL2, MORF4L2, KIF6, TNFAIP2, VASP, FHL5, FLACC1, ARHGAP24, AXIN2, SLC29A1, IBA57, COL14A1, TNS1, REM1, ARPC4, ATP1B2, CDK2, ATP8A1, UBE2E3, PDLIM7, GLA, SLC25A34, RAB17, DIAPH1, GBE1, SH3KBP1, SLC16A2, SPECC1, SPATA17, LYN, NIBAN2, CUL4B, DUOXA1, ZNF396, ZMYND12, MT1E, RAD51AP1, TAF8, USP13, CMKLR2, KBTBD7, REV1, NAA16, NUAK2, ATG7, PIP5K1B, UBALD2, LIMD1, FLNB, RFT1, IGF2BP2, TUBGCP6, ZNF559, CIP2A, PDZD2, DNAAF4, HDAC5, SYT15, AK9, SNX12, AZIN1, ATG3, LCA5L, TRIP13, DNTTIP1, PLCL1, DUSP5, RUVBL2, NT5E, ADCY9, CRTC1, STRAP, ZBTB18, ITGA7, GJB2, NBPF3, INSL3, KLF16, ZFP2, ST3GAL4, FASTKD5, NUP37, KANSL3, BICDL2, ZNF366, TPX2, CLDN12, SSR3, NOD1, ARCN1, TWF2, ALYREF, ARVCF, PYGM, FGFR3, KIF16B, EPB41, YIPF1, IDH3G, RAD54L, B4GALT2, CYREN, PDE8A, MRGBP, OTUB2, CHRDL1, DRC11, ZNF318, STC1, CDC6, TNPO3, USP44, MYH11, SEC61B, CASZ1, VAMP2, RAD51, HMGN3, MAEA, POSTN, ZNF704, LRRC42, DYNC2LI1, ANO10, HSPA6, NTMT1, CLSPN, GRPEL1, ZSCAN18, EFNB2, TTLL9, FASTKD4, OVOL1, MED10, CTHRC1, TMEM50B, TRAIP, SH3GL1, ACOXL, BCAT2, MGAT4B, CKS1B, PLIN2, C17orf113, ARHGAP10, NCKAP1, CASS4, ISCU, ZC3H15, OLA1, TNFRSF1A, KRT19, SMIM3, PTPN13, PTGDS, PLXNA2, FEN1, PGS1, RSPH4A, NRIP2, POP7, NKX2-1, ZDHHC16, APCDD1L, PRDM8, PDLIM4, SMOX, GPN3, FOSL1, NGEF, TAF6, MMD, ZNF763, TMED1, CCT8, OCLN, TBX4, MYOF, CISD2, BZW1, MMP12, SUMO2, SLC35E2B, C17orf58, WDR53, CENPH, ZNF33A, PCLAF, SEMA3C, NIBAN1, GDI2, GNAI3, SCN11A, CASP4, PPP1R14B, SNRNP27, SMAD3, PRPF4, EHBP1, MRPL3, RAB36, DENND1A, CAPN3, FTH1, RNF149, NCKIPSD, FUT1, TNFAIP6, ATP5MF, SRSF9, IQGAP3, TIGD4, ZSCAN12, SCN1A, L3MBTL4, RAVER2, CCL20, DOP1A, KRT7, PLCD3, RPF2, MRPL17, RPS6KA2, DDX17, TGFBI, UBE2L6, CHST15, ZNF385B, ZNF33B, GSTM2, KCNQ1, MEGF9, ABAT, BEAN1, FHDC1, SULF1, GDF7, RNASE1, MXRA7, ANKLE2, VCF1, WFDC3, TTC4, DRC3, PPP1R13B, WDR45B, FCGR2B, HTR1D, MCM7, PVR, GPR157, CHST10, KIAA0319L, RILPL2, SRP68, FGF11, ACSM3, EMC1, NCK1, GMPS, SRA1, PDCD10, SNRPF, EIF4A3, MDH2, DTYMK, ATG101, RUMY3, BANK1, ANLN, ABCB7, SNX30, IL4I1, TMX1, PLCB2, G3BP1, MS4A2, CDK5, ZBTB4, USP14, DFFB, KIF23, TPCN1, STC2, PROM2, ABCC10, TMEM79, EPX, DEPDC1, RAP1GDS1, CD109, CD40LG, TMEM63A, AKAP7, KYNU, PER3, DDA1, ADGRG3, MFSD2B, XIRP1, SH2D5, LYRM9, FAM53B, EEF1A2, CDC34, ZXDC, ARHGEF2, ZNF836, PCDH7, FANCD2, SRPRB, CPOX, ABCA3, RAC1, ARHGEF19, FAM13C, ABCE1, NDUFA12, PHC2, PGM5, ZBED5, MYOCD, MYO1E, ACOT7, DNAJC9, LRRC61, CNST, POLD2, RGS5, LNPK, SLFN14, POLQ, STIMATE-MUSTN1, LNX2, POLE3, R3HDM1, SEC24A, DIAPH3, INPP4A, LSM12, EIF3B, KARS1, COPS6, RGL4, STIP1, SF3B6, PEBP1, GYS1, WASHC2C, ZKSCAN8, ZC3H7A, CAPN1, RARG, PSMD2, POMP, STAT5B, EFNA3, CMTM3, TM4SF19, ZNF185, SPARCL1, ZNF641, NTAN1, ELOA, C19orf44, UBTD2, CFAP91, AMT, TMSB10, PFDN1, TRAF7, POGLUT3, MOB3A, COPZ1, POLR2H, LDHA, CACFD1, NEDD8, HMGA1, DSC2, SLC7A6, FSCN1, SELENON, GOLGA5, MKI67, DISP1, USP49, ALDH5A1, S100A10, SEC23A, SEMA4A, MUSTN1, FHL2, FOSL2, PNP, ZNF776, ZNF44, MT1X, SOD2, BAIAP2L1, FAAP24, PNPLA8, FBXO25, PSME1, KRT6A, JMJD6, POP1, C10orf143, TMEM80, TSSK3, EIF2B2, PKP3, PLA2G4D, TRMT10B, CCL16, PPP1CC, YWHAZ, ZPR1, OFD1, LRRC75B, CTSL, STX1A, TWIST1, CP, CCDC71L, RBP5, PTDSS1, PSMC2, CCL14, NHSL1, RAET1G, CDCP1, HSP90AA1, SORBS2, SLC39A1, GTSE1, ZNF552, OCIAD2, CACHD1, GNB2, CDC27, PITX3, UQCRC1, IL1B, CDKN3, ZNF337, CATSPERE, RAP2C, RPGR, CAPZB, MAN1C1, ANKMY1, P4HA1, ARFGEF3, SCN7A, TAPT1, RAD23A, TEAD4, FBXO32, RAD23B, MET, FLRT3, CLCF1, FXR1, MCMBP, UBE2D2, VCL, KIF9, MEX3D, POU6F1, ATAD2, CHMP2B, MRPS24, MTURN, PCMTD2, RSAD1, NUDT1, SEC13, ITGAV, MLYCD, ATG16L1, IGFBP3, DMD, RALB, SEM1, GOLGA6L9, SSBP1, COL3A1, PRDX2, CPAMD8, USHBP1, CKS2, NEU2, MUSK, C20orf96, TNIP1, IRAK1BP1, GPD1L, FSTL3, SLC10A3, PIEZO1, FAM8A1, PKM, THRA, BCAS3, AMFR, ATP6V0A1, MRTO4, SLC16A1, PLEC, NME1, SBNO2, BCL10, HERC1, NAA15, CCDC86, TFAP2A, GRAMD2A, UBE2G2, SNAPC2, DDX5, DNAH6, CFAP57, PAICS, DKC1, BIRC5, EPC1, CLDND1, SPAG4, AGFG1, CD22, PLXNA3, LDLRAD4, DPEP2, NDUFAF2, TRIM66, ASF1B, PPARD, UNC13B, HSD3B7, PATL2, NOX4, HSPA8, GFPT2, NOPCHAP1, GPR160, CAP1, MDFIC, MFSD12, UTP6, BTG2, TICRR, ZCCHC9, SH3PXD2B, BAG3, LAMA2, FHL3, P2RY8, PPM1D, MSANTD3, ULK2, TNRC6C, FBXW4, NEK2, MAU2, DEPDC1B, RNF146, SOCS7, NOP10, LDB1, KIF20B, HDGF, SURF4, RNF125, KIZ, ADAM8, SHE, PGAM1, CD274, SNX1, CFAP44, FANCB, KLHDC1, SBK3, CD99, TDRD10, POLR3G, NEK8, HYAL3, SGO1, NCS1, MAGI3, BTBD2, ING2, RFTN1, MRPL28, RITA1, RBM5, EFNA5, TRAF3IP3, ESCO2, ENO1, TMED7-TICAM2, C3orf62, FAM229A, NOTCH1, CUL9, MIMS2, EMP3, BCAS2, LCN10, CKLF-CMTM1, GPC6, RBSN, RPL26L1, A2M, RHBDF2, PRKAB1, UNC5A, TGM2, UBE2E1, KIF18B, RALGAPA2, MT2A, NR3C2, SERPINA1, ERLIN1, DYNLL1, TCP1, KLHL5, MAP7D1, IER5L, ATP1B3, SLC25A42, PFDN2, ARFGAP2, RNASE2, C16orf89, TRIM47, PLAU, SYNDIG1, PLAUR, MVB12B, DZANK1, SFTPD, YBX3, RHOF, RHOV, TEKT2, CREB3, PDCD4, SELP, TCAF2, IFT25, NCAPG2, EPM2AIP1, AP1AR, ITGA3, BOLA3, SLC6A8, BORCS7, ATP8B2, EDN2, CMTM1, NOL11, OSMR, PLLP, RFX8, APOL2, PDK1, TSC22D2, STEAP2, RNF126, PRDM16, CDCA4, MZF1, CACNA2D2, LETM1, NEIL3, PHF19, MYBL2, DENR, TYMS, LUC7L3, MEAK7, CBX3, HNRNPAB, NUP54, NIP7, TNFRSF10B, HSPB1, C11orf52, CCDC39, NDRG1, RALGPS1, PITX1, RGL2, POLA2, FAM76A, NMI, SEC61A1, LTBR, ODAD4, TPBGL, SFI1, USP5, CFAP90, UCP3, KCTD5, KLHL33, NHSL2, ARPC1B, KPNA5, NEIL1, SPATA6, PHACTR2, DNAJB1, ARL6IP1, CENPM, PICALM, TRPA1, NSMCE4A, MAVS, CCT7, TPD52L2, MBTD1, CNNM3, EIF2B1, IL16, KIF15, KPNA4, NPTN, RHOC, CABCOCO1, SUOX, DTL, MOCS1, PPP1R16B, TMEM132A, SPDL1, LY6G5B, PKP2, TSPAN15, PCMT1, PTRH1, RPL39L, NOP16, MYC, PDZD11, UPF3A, ZNF397, OAF, CCDC59, ACSM4, TXNRD1, SLC7A5, ANP32B, PWP1, AMIGO1, NFASC, BCAR3, IAH1, NR2C2, ARMC10, TCOF1, THOC7, TMEM243, AP2S1, SLC16A3, AKAP1, MMP8, EIF3I, F12, AFAP1, NRBF2, PSMC3IP, MAD2L2, NAMPT, CMAS, CTSH, FUCA2, WDR35, TUBG1, ZNF440, AP1S3, SLC25A30, STK24, UBE2K, VWDE, BNIP3, CLCN6, DHX37, IL5RA, IL17RE, HSDL2, DDX41, LRFN4, MAP2K1, PATL1, CROCC, BHLHE40, ABCF2, BCL7B, MZT2A, TNIP2, PPP2R2C, PRDM2, SZT2, PPP1R18, JPH4, SKA3, STYK1, PTBP1, CDK10, IPPK, EGLN1, KLC4, SYNGAP1, ADHFE1, ECRG4, WDR19, CDC25C, NEDD4L, EZH1, SRD5A3, PREX2, SETD7, PERP, CD276, CXCL5, POT1, C1QTNF7, ANKRD37, B3GNT8, RCAN2, POLD4, ORC1, PRKCZ, ANKRD6, CAST, RAP2B, VMAC, KIAA1671, ZNF367, CLEC4F, SFXN5, AK8, TOM1L2, CFAP221, SERPINB7, FAM47E, EIF4EBP2, MYBL1, SPRY1, PPP1R3G, SNAI1, KIAA0408, EIF3M, CDCA5, ATP11A, IL13RA1, COL7A1, MOCOS, FAM221A, ZNF19, ZNF778, NUF2, ZCWPW2, MAPRE1, KISS1R, ZNF682, LYPD5, PPTC7, ITPKA, ACTG1, ZWILCH, SPEF2, RMDN2, ZNF395, MAN2A1, EPM2A, MTHFD1L, KRT16, GPR87, NFIX, NDC80, KNL1, DTX2, CIB1, PAN2, CSNK1A1, GPRASP1, NPR1, CLTB, FBXO9, TARS1, H1-7, EME1, PGAM4, FAAH, MTHFR, TACC1, FNDC3B, KIF11, CRYBG1, KCND3, SRPX2, TOMM40, GLCCI1, GGT6, C9orf152, TRIM3, DNAJA1, ELK3, NINL, JPH1, MTMR10, TACC3, WBP11, DIABLO, ZNF266, SFTPB, BCL2L1, PLCE1, RCN1, METTL5, AFF3, CLMB, STMND1, ACTN1, FRMD5, RNF223, PFN2, MBTPS2, YBX1, ZBED3, NAA50, BRCA1, ZNF441, H4C14, VDAC1, DIS3L, ADM, APBB1, CFAP20DC, ABCC4, SLC2A3, EOLA2, HSPA1A, ZFAND2A, GPRIN2, CHD6, RAB40B, CDK5R1, SNAI2, DEGS1, EIF4G1, PSMD10, TRIM38, CCL7, GPR55, VRK1, PHB1, GPR176, AUNIP, DBF4, NISCH, MTA2, SPC24, SCYL3, PSMB2, PALMD, B4GALNT1, S100A6, ZNF444, SNX7, PLK4, ADCY6, CLPP, NR1D1, LY9, EMC8, ANGPTL4, RACGAP1, PANX1, TMT1A, ABO, KCTD11, MYLK4, LHFPL2, OVGP1, VEPH1, PDLIM5, HIF1A, TLR5, NFKB2, CNKSR2, MYLIP, ERRFI1, GTF2E2, PCF11, FGF23, ACVR1, CFAP410, ENO4, PGK1, NCAPG, GANC, MYL6B, IL20RB, UGP2, ZNF554, ALDH2, HMGXB3, SLC27A3, AGO4, PPP1R13L, UBE2R2, MAP3K19, PMAIP1, NME2, AP2M1, VANGL1, TWSG1, ASPH, CANT1, ASAH1, RHOBTB2, PPIA, ARMC2, DRAP1, ATP5F1B, MRPL51, OXSR1, PRSS22, FAM3C, IL6R, TESPA1, COL5A2, MRPS22, C9orf40, GREM1, SGSM1, ZC2HC1C, PXN, ADAMTS12, SLC9A7, TMEM185B, TENT5C, FLNC, TMPRSS2, HLF, KHDRBS1, XDH, LRP6, ALOXE3, SLBP, PSMC4, AP3S1, GALNT2, CCNG2, NBPF12, STK33, ATF7-NPFF, LRRC27, BCL9L, EBNA1BP2, CAT, ARHGAP25, CENPN, GLS2, NETO1, MCTS1, ZNF658, METAP1, PLEK2, IMMT, TPBG, CA3, SALL2, SEC14L4, ARL4D, GPD2, UTP11, CLMP, PPM1G, E2F7, RIBC1, PGPEP1, CRY2, SUSD2, RAB4A, PLPP4, LCA5, ESYT3, TRIP10, ENPP4, SLCO4A1, HDAC3, MMADHC, IKZF4, EPB41L5, MAMDC2, TROAP, SFXN1, NEDD1, ACTR3, MRPS25, PPP4C, TMIE, ZFP14, GNPNAT1, DTNBP1, SLC20A1, CDC25A, YWHAQ, ATP6V1D, RNF103-CHMP3, TDRP, CHMP4C, PSMD9, EIF4ENIF1, GADD45GIP1, LMAN1, RAB11FIP5, CENPE, EIF4E, RLIG1, ADGRD1, SMC2, CKAP2L, MOAP1, UHRF1, ZNF18, RND3, XPNPEP1, GADD45A, EFCAB14, TFG, SETD4, DUOX1, CNIH1, PSMD7, PLOD3, ZNF594, CDT1, STARD9, PRPS1, BBS1, ABCC6, PDIK1L, RNF7, YIPF5, PSMD12, FLNA, ADAM19, NKX3-1, GRB10, STYXL1, MRPS18C, EFTUD2, CLCN5, SLC41A1, TBX5, VBP1, AKAP13, IGSF21, SEC14L6, MRPL52, PRR5-ARHGAP8, MTPN, AVEN, EFHD2, TMPO, ICAM5, AP2A2, SQOR, B3GNT3, ORMDL3, MELTF, UBE2T, RASSF5, BIRC3, CHEK1, IFNLR1, UBE2M, ZRSR2, SLC2A1, ITGB1, CALU, AIG1, RAET1E, HNRNPK, EMD, NDUFA9, RGN, LYPD3, DOK4, RDM1, EMC9, STK17A, OSBPL6, GANAB, COL6A6, ACOT9, RASSF2, ZMYND15, PPFIBP2, SYDE1, ROBO2, RFWD3, HSPA1B, GAB2, GNG7, FRAS1, SYNJ2, WNT9B, CDCA3, PDSS1, LRRC8A, HSD17B6, SIGMAR1, UBE2N, CCDC85B, TUBA4A, BTF3, RAPGEF5, KIF2C, PTCH1, GART, GP1BA, SPC25, ZFP3, SMIM15, ANKRD44, CARF, CENPL, SYDE2, RRM1, TICAM1, CD163L1, POC1A, ACTN2, CSTB, ZNF324, SLAMF9, KIF4A, SHCBP1, MAPK6, SARM1, ALDOA, COPS8, DPY19L1, E2F4, PHLDA1, CLIP1, PSMB9, MCM10, LRIF1, HMMR, ATP1A2, P4HB, CCNB1, CBX7, CENPA, NLRP1, ERCC6L, RGS10, RPAIN, BCAM, MFNG, PBK, NACC1, COL4A3, CCDC180, NEK5, PA2G4, ARAP1, OSTC, PRELID1, EDIL3, TLE4, CYFIP2, PLEKHH2, YPEL1, AQP3, SLC15A4, S100A16, KRT6C, MAP2K2, TANC1, RABL2A, LARP1, SCTR, TPPP3, FCMR, TRIM16, SLC35G2, MSS51, RFC2, LGALS1, ERI1, GAR1, FAM149A, HRH1, UBTD1, SPINT1, SLC6A16, TUBB3, TMEM171, MST1R, TAF9, STMP1, P4HA2, EPHB2, STT3A, ZC3HC1, EGLN2, STXBP1, AK4, SMS, TNC, NME4, DAAM2, TLE1, CARHSP1, FBXO45, TOP2A, RARS1, EPHX4, ARLN, RIN1, ADGRF5, CLEC5A, SRP72, PNRC2, ZDHHC5, ZZEF1, MZT1, ANKRD29, TM9SF1, CYP4V2, CCR4, MSANTD2, VDAC2, PRSS23, PLA2G4F, SND1, FREM2, IL11RA, DPH1, ANKDD1A, TNFRSF12A, ECT2, LRIG1, VEGFA, CENATAC, ULBP2, ORC5, CCNE1, RELA, TNFRSF10D, KDM4B, RAP1GAP, INCA1, KRABD2, RNF4, PSMC3, BUB1B, ACKR1, FRRS1, NATD1, ARSI, PLCB3, RBL2, STEAP1, ECE2, ANTXR2, SLC15A2, LOX, SPHK1, PPFIA4, PAFAH1B2, SAPCD2, CDKL1, HECW2, CDADC1, PCBP2, ZBTB22, IRAK1, SGSM2, SLC5A2, MBOAT2, DDIT4, ZNF211, IFI16, SACM1L, METTL9, AQP4, BRIP1, MAP6, MPHOSPH6, ANKIB1, PXMP4, VRK2, KIF14, ACSS2, PLOD1, CALCOCO2, KCNJ15, PCDHGB5, ADSS1, DIDO1, FBXO5, TNS4, CCDC121, LRRC59, FLT3, UBE2S, TUBA1B, UBC, CYP20A1, LARGE1, ALDH1B1, MCFD2, TXNDC11, SLAIN1, LDLRAD2, CCT4, ELN, ATXN7L1, DSG2, BBS5, GIMAP7, PRKCQ, H2AX, ADAM17, KNSTRN, ETHE1, TMED2, CXCL8, PALLD, SWT1, CDA, RGL1, WDR76, AKNA, UBE2D3, ITGB4, DENND1C, ZNF662, SPATA13, DNAAF5, KANK1, KCP, KIF18A, PSME3, FRAT1, PFKP, TTK, NBN, TAF1C, TMPRSS11E, TTC23L, PPP2R5A, COXFA4L3, MRPL15, NEK6, MFAP4, LRP12, PLK1, HSPE1, MTFP1, SEC31B, SAP30L, CENPI, CUL1, TMEM45A, HMGCLL1, EIF4H, HPSE2, ADH1B, LCAT, TPM4, MROH8, EXO1, PBDC1, PLXNB1, VPS36, CALCOCO1, CEBPB, IFNGR2, CCDC51, FMO4, C1orf21, PDK2, ZYX, CEP55, PKIB, DDIAS, CISD1, ID4, ASPA, PARM1, CC2D2A, DDI2, ANGEL2, UBE2D1, CENPF, ITGA5, PTGES3, PKMYT1, KIF12, RAB5IF, IFT88, ZNF224, KCMF1, ORMDL2, RPLP0, EPHA1, STX18, CD300A, MRPL37, CHCHD3, DUSP14, SAP30, ATP2B1, SLC27A1, IKBIP, ACCS, SPOCD1, CCNF, B3GNT4, SAYSD1, ABHD16A, PHACTR1, GNA15, EXTL3, IFT140, THOC3, PPIL6, GARS1, NLRC3, ARHGAP11A, SHANK2, PFKFB4, ATP13A4, SHROOM3, EREG, GTF2IRD2B, ADGRE2, NIPSNAP3B, UBQLN1, PHLDA2, SH2D3A, PGM1, ZKSCAN7, HSPD1, DYNC1I2, DCAF8, SELENBP1, ALDOC, ANXA2, RTN4, PTK7, ITGAL, SCN4B, UPP1, PMM1, CCNB2, TMEM8B, NFATC3, ARHGEF6, CES4A, TMEM125, SNX22, DVL1, AHSA1, GPS2, ATP5PD, DBN1, IFT80, ZNF589, GAPDH, SH3BGRL3, TSPAN17, SLC22A23, DSTYK, TPI1, LCN6, NAPSA, SLIT3, ABTB3, MEGF6, CSF2, FCRLB, CD34, ARHGEF11, IFT172, WDR1, STAMBP, MAP3K3, TK1, GSS, GPX8, ENOPH1, NUSAP1, SULT2B1, CFAP46, ZNF362, SERTAD2, OIP5, SACK1A, KANSL1L, BORA, GNA12, DAPK2, BTBD9, GATA5, NCALD, STIL, C1orf116, YARS2, OPN3, CHST3, TSPOAP1, SLC25A27, FOXA2, WDR43, ARF6, DHFR2, PDAP1, YME1L1, RALA, CNTROB, BNIP3L, TRAK2, PSMA5, CHADL, CNBP, DNAJC28, TOMM5, KLF15, PGAM5, NOP14, RPE, RRM2, SMNDC1, SLC25A22, PSME2, MXI1, CTDSPL, KRT8, LMNB1, HJURP, SEC61G, TBX2, SSRP1, ZNF540, FN1, ARHGDIA, CLSTN1, CYB5D1, TIMP1, ZNF846, SERPINE1, SLX9, AIM2, TBL2, RNASEH2A, PPOX, SNRPA1, UNG, HCCS, TACO1, BCCIP, TOMM70, FGD3, PRR7, CMBL, PELO, FAM120B, CIMAP3, PRC1, SEC14L2, OGFOD1, CA9, MTHFD2, COL11A1, SPAG5, ENTHD1, EGLN3, MSANTD3-TMEFF1, ATG16L2, TH, PYGL, FGFR2, CTSB, CARD19, DCBLD2, ACSS1, CFAP70, CKLF, IARS1, DNALI1, H2AZ1, SRM, N4BP2L1, SUSD4, PNMA1, BCKDK, PTTG1, NPM1, ASPM, PPAT, TTC28, SLC4A1AP, MCM6, JPT1, CHPF2, HPS3, HSPA9, DNAAF9, POPDC3, ELOVL6, GPLD1, NSD2, KXD1, RECQL, ADAM12, SLC28A3, SPRED3, PBX2, SLC5A4, CDK1, UTRN, TRIM39, MAGI1, LDLRAP1, SERBP1, COL5A1, TPPP, SETBP1, BMP1, VAC14, FHOD3, DSP, PML, PDE8B, ZBTB3, FCRL1, PGM2, INPP5K, STOML2, ZFAND4, SEMA7A, SKA1, LRP10, BZW2, MASTL, CNTN6, ALDH6A1, OPHN1, EPB41L4A, LGI4, ZDHHC11B, LSM6, DMAC2L, NPEPPS, PAK2, FAM220A, LOXL2, ACTB, RSRC1, ZNF253, IER5, ADGRF4, RWDD4, HNF1B, ZFPL1, LAMB3, NRAS, PPIF, CLIC6, FAM13B, LZTFL1, MTFR2, NAPA, COLGALT1, GINS3, CYP4B1, CAVIN3, MICAL1, GLRX3, RGS20, USP51, COBLL1, RTCA, LMNB2, KCTD9, EIPR1, BEND6, COPB2, TNS2, SEMA4B, TNFSF15, MAP4K4, TBCA, TMEM263, NPNT, VEGFC, SAAL1, ARL6IP5, HARS1, MTDH, ZNF622, INAFM2, RTL5, EFHC1, PRR11, HMGB2, HACL2, CCDC40, GTF2IRD2, FOXM1, SGO2, GGT7, YKT6, GPRIN1, CIRBP, RPL10, INF2, UCK2, MTHFD1, CLIC1, G0S2, FZR1, NSUN7, KPNA2, TUBA1C, ZNF491, LIMK1, MECOM, FARSB, ING5, MARCHF8, PRMT8, RAB7A, PTPN12, IRAK2, RUMY2, INPP5A, TMEM165, FAM184A, CYFIP1, CPEB3, LYAR, WDTC1, MELK, ARHGEF17, SRSF5, AP1S1, TSPAN5, FAF2, ZP3, NBPF11, RABGAP1L, PRMT5, RFXAP, HK2, IKZF3, FAM20C, LRRC56, ARMCX4, EFCAB6, PLCG2, LRR1, GLRX2, SLC2A5, SLC25A37, PSMA7, CDCA8, ASAP3, CPSF3, SESN1, CSTF2, PLP2, ESYT2, EIF2S2, RNASEH1, CARM1, NAA10, PKNOX2, GPN1, GJB3, ITGB1BP1, ABCA8, CORO1C, FANCG, EPHX2, NUDT2, MPHOSPH8, PLA1A, FAM117A, DLGAP5, FAP, MGP, F11, COA8, PEAK1, RAPGEF3, SNW1, CYCS, ENO2, GSTO1, COL6A2, CPD, CGNL1, ITGB5, ORC6, PLIN3, SNF8, MYO1G, CCDC146, PRR16, CXCL16, GGA2, NEDD9, ROGDI, DSE, FAT2, S100A9, TIMM8A, BCL11A, CCDC30, VPS18, CEP68, TRIAP1, FAM162A, CYP2U1, CCDC191, CDC42EP2, PPID, ACSL5, CDC20, TCEANC, FIBCD1, MASP2, CEBPA, NSDHL, GOLT1B, F3, CENPU, ARRB1, MICB, BRD1, MIF, B4GALT1, NCAPH, CENPW, PLAA, ANKFY1, CAPZA1, IL1RAP, ARGLU1, STAM, WASF3, CABLES1, CECR2, FMO5, PLIN5, CCN4, NUDCD1, TWF1, SFXN2, EIF2S1, PARD3B, GDI1, SNX21, S100A2, SMN1, SMARCAL1, RIPK2, MCUB, BUB1, SCAI, WDR93, NICN1, AGAP6, ATP8B3, SACK1D, FZD5, UCHL3, ARL6IP6, OXER1, IGSF9B, SLC47A1, TMED7, C11orf21, BICRAL, SPATS2L, USP2, KPNB1, RAB35, P2RY6, ECHDC2, BOLA2-SMG1P6, ACTR2, LMBR1, MPL, MIMS1, ZBTB40, UBA6, BMAL2, SMCO2, NAGS, CDH3, RAB31, GNMT, RPS6KA4, RAB10, SERPINB5
